Paper: PMC2646050
Gene lists read by software from the paper's tables and supplementary files (Rummagene). Names were converted to human gene symbols, whatever the organism studied; row order is not kept.

Column: 527.nxml--Unnamed_0
Caption: groups in expression of several genes important for mitochondrial function and fatty acid metabolism (**Table 1**)  Gene expression relative to baselineCPT1αCPT1βCPT2ACADMHADHBCSMDH2UCP2UCP3CD36/FATACSL1ACSL3FABP3SCD1DGAT1
Genes (12): ACADM, ACSL1, ACSL3, CPT2, CS, DGAT1, FABP3, HADHB, MDH2, SCD, UCP2, UCP3
